Gene lists read by software from the paper's tables and supplementary files (Rummagene). Names were converted to human gene symbols, whatever the organism studied; row order is not kept.

Genes (21): SLC6A3, AVPR1B, BDNF, HTR1B, DRD3, TPH2, SLC6A4, NR3C1, MC2R, OXTR, HTR1A, CRHR2, CRHBP, SERPINA6, OPRM1, FKBP5, CRH, CRHR1, COMT, NPY, MAOA
Column: 41598_2018_Article_34223.nxml--HGNC_gene_symbol
Caption: of target regions were chosen from literature on humans (for references see Supplementary Table S**1**)  List of all genes included in the multi-locus genotyping panelAVPR1BBDNFCOMTCRHCRHBPCRHR1CRHR2DRD3FKBP5HTR1AHTR1BMAOAMC2RNPYNR3C1OPRM1OXTRSERPINA6SLC6A3SLC6A4TPH2

Paper: PMC6206064
